Gene lists read by software from the paper's tables and supplementary files (Rummagene). Names were converted to human gene symbols, whatever the organism studied; row order is not kept.

Genes (15): AGPAT3 DLGAP1 ELMO1 KMT2C MXRA7 NUMA1 P4HB RNF157 TBCD TNRC6A TRIM37 ZNF180 ZNF225 ZNF274 ZNF407
Column: NIHMS1612456-supplement-1.xlsx-Sheet1-Gene
Caption: 92 IS corresponding to IPs, of which 33 were associated with unique chromosomal locations (**Supplementary Table 1**)

Paper: PMC7837306
